Source: Rummagene, which extracts columns of genes from supplementary tables. Genes are given as human symbols even where the study used another organism, and not in the table's order.

Genes (7): CYP1A2 CYP2B6 CYP2C19 CYP2C9 CYP2D6 CYP3A4 GAPDH
Column: CPT-109-1505-s001.docx-0-Table_S1_Primers_used_for_mRNA_quantification_of_the_CYPs_Fw_forward_Rev_reverse
Caption: the subjects were compliant to the metamizole treatment regimen. Furthermore, as shown in Figure **S1**  Supplementary Material  Click here for additional data file

Paper: PMC8247900
